Source: Rummagene, which extracts columns of genes from supplementary tables. Genes are given as human symbols even where the study used another organism, and not in the table's order.

Genes (193): SOX4, UMODL1, MUC4, DMTN, SHROOM2, NPPB, F7, PDCD6, AGXT, SLC19A1, STAT6, RGN, INSR, SYT6, ABCB5, FGA, A4GALT, NACC2, RGCC, FXYD7, CGA, OAZ1, OPRL1, TOLLIP, GZMA, SLC28A1, TNK2, UTS2, DAO, ZP3, DPH7, GRHL2, DECR2, PGC, CNDP2, SLC17A5, VAMP1, CAPN10, NUP62CL, MICB, NEU4, TNNT1, NMU, TNR, CD4, ACSF3, SLC25A21, PEX5, RPH3AL, SLC5A12, SERPINE1, COA6, BDKRB2, DTD1, HNF1A, CEP72, NINJ1, CELSR1, DCC, AARSD1, SART1, PTP4A3, ESRRG, HRNR, SALL1, ADPRHL1, CCR9, APOC3, PTDSS2, ANXA1, MT2A, CAMK1D, MRI1, ATP8B1, MEP1A, SBNO2, PAX8, APOBEC1, LMF1, PCBP3, PDXK, SRP54, ASRGL1, MT4, CDH13, AK3, TBXAS1, PHOSPHO2, RAB6A, NOX1, FEZ1, SASH1, RYR2, UBE3A, FAM20C, SELENOM, NKX6-3, TBX5, KDELR1, NFATC1, SMPD1, RPTOR, ZNF830, AZU1, DRC4, BPHL, MOCS1, ALOX15B, ABCC4, NLRP12, PDE6B, MLXIPL, TPO, ALDH5A1, DBH, CACNA1A, SPON2, FMN2, AKAP13, RBFOX1, BICD1, NRG1, GTPBP4, PLCB1, KDSR, KMO, TERT, CDKN1A, TRPM4, IRF7, KLK14, TAPBPL, VPS53, CR1, PHOSPHO1, ACP3, UMOD, ATP9B, NTAQ1, ABR, HLA-F, GLO1, TRPM2, UNC13B, LPA, GAS6, BPIFA1, PKLR, TARS2, ACMSD, SLC27A5, HAAO, MTTP, CD81, CEP104, PRKN, KCNMA1, INPP5A, GOLGA3, UNC5A, PAOX, LAX1, NXN, TPPP, UGT2B4, NLRP3, PRKCB, MADCAM1, AREG, ETFB, STXBP2, C3, DSCAM, CYP2A6, ABAT, PLCG2, PCDH15, MAGI2, RAC1, SCAF8, SLC12A7, URAD, DPPA3, MBOAT7, NOTCH1, EFNA5, ASTN2, ALPL, ZNF16, ENPP6, IL3RA, CYP4B1, CHMP1A
Column: Table_2.XLSX-genes-geneOver_10th
Caption: Click here for additional data file

Genes (11): TPPP, PHOSPHO2, PAOX, CELF4, SERPINE1, KLK14, KMO, PTDSS2, SLC5A12, ACP3, MADCAM1
Column: Table_2.XLSX-exons-genes
Caption: Click here for additional data file

Genes (13): TPPP, KLK14, PTDSS2, SERPINE1, KMO, PHOSPHO2, CELF4, MADCAM1, MUC4, ACP3, SLC5A12, CEL, PAOX
Column: Table_2.XLSX-exons-geneOver_10th
Caption: Click here for additional data file

Genes (48): ZP3, HMBS, SERPINE1, PRODH, SENP2, DAO, MRI1, DPH6, ASNS, SLC38A2, CGAS, LEF1, GALP, PTPN2, IFIH1, HPGDS, SLC75A1, CDHR2, SLC25A15, LCT, DMTN, NTAQ1, MLXIPL, DPPA3, METTL16, ALDH5A1, GHR, NUP62CL, CD81, CA12, CEACAM1, TLR5, SBNO2, GK, TAP2, CYP11A1, IRF7, FOLH1, IDI2, PHOSPHO1, NCAPD2, C1QTNF1, SRP54, VPS16, FXYD7, UGT2B4, NLRP6, ABCA4
Column: Table_2.XLSX-introns-genes
Caption: Click here for additional data file

Genes (66): ALDH5A1, CYP11A1, GK, GALR1, NFAT5, SCFD1, HYAL1, LCT, DPPA3, CDKN2A, SERPINE1, UGT2B4, RNASE10, NUP205, ZP3, TRIM31, CGAS, NLRP6, HPGDS, ABCA4, CA12, QPCT, TMEM165, NUP62CL, FOLH1, LEF1, CES1, CPA2, C1QTNF1, UTS2, SRP54, GALP, IDI2, HMGCL, GAK, DPH6, ATP8B1, DAO, CCR9, SBNO2, CEACAM1, TLR5, SLC38A2, GHR, NTAQ1, PHOSPHO1, PTPN2, SENP2, IRF7, PRODH, SLC75A1, FXYD7, CDHR2, CD81, MRI1, METTL16, ASNS, MSX1, DMTN, VPS16, TAP2, MLXIPL, SLC25A15, IFIH1, NCAPD2, HMBS
Column: Table_2.XLSX-introns-geneOver_10th
Caption: Click here for additional data file

Genes (6): CELF4, TPMT, LSS, NPPB, PTGIS, PHOSPHO2
Column: Table_2.XLSX-utr3-genes; Table_2.XLSX-utr3-geneOver_10th
Caption: Click here for additional data file

Genes (13): GSTP1, CD28, CTSH, TPMT, KDM5A, EIF4E, CDC37, KDM1B, TYR, FCGRT, ADRB3, PAOX, SLC1A4
Column: Table_2.XLSX-up5-genes
Caption: Click here for additional data file

Genes (15): SLC1A4, TPMT, FCGRT, GSTP1, PAOX, CD28, KDM5A, ADRB3, DRD2, TYR, CDC37, KDM1B, CTSH, RNPC3, EIF4E
Column: Table_2.XLSX-up5-geneOver_10th
Caption: Click here for additional data file

Genes (5): THNSL2, PLA2G7, ELAC2, TRIM15, KLK14
Column: Table_2.XLSX-utr5-geneOver_10th
Caption: Click here for additional data file

Genes (14): MLYCD, AKR1C3, NOTUM, THOC1, SERPINE1, SENP2, CUL3, SFRP4, WEE2, KYNU, CYGB, OCA2, QDPR, SLC15A2
Column: Table_2.XLSX-up3-genes
Caption: Click here for additional data file

Genes (16): WEE2, KYNU, MLYCD, OCA2, SENP2, CUL3, QDPR, CYGB, NOTUM, SLC15A2, THOC1, AKR1C3, SERPINE1, OPN3, MBOAT7, SFRP4
Column: Table_2.XLSX-up3-geneOver_10th
Caption: Click here for additional data file

Paper: PMC5941971
